Paper: PMC13792198
Gene lists read by software from the paper's tables and supplementary files (Rummagene). Names were converted to human gene symbols, whatever the organism studied; row order is not kept.

Column: v1.xml-Table_3-Gene
Genes (15): ABCB10, ABCC2, ABCD1, ABCD4, SLC1A1, SLC23A1, SLC27A2, SLC2A1, SLC2A13, SLC2A9, SLC4A4, SLC5A11, SLC5A9, SLC6A6, SLC9A3

Column: v1.xml-Table_4-Gene
Genes (5): SLC23A1, SLC26A3, SLC27A2, SLC3A1, SLC4A4
